Paper: PMC6264312
Source: Rummagene, which extracts columns of genes from supplementary tables. Genes are given as human symbols even where the study used another organism, and not in the table's order.

Column: molecules-16-06129.nxml--atom_3
Caption: also confirmed by X-ray crystallography [21] (cf. Figure 9 and Table 10, Table 11, **Table 12**)  Bond angles (o) for compound 10C15C8C9C2C6C4C7N1N2C10C14C12C16C21C18C20C22
Genes (7): BBS9 PLAC8 C7 C3 C5 C2 TBL1XR1

Column: molecules-16-06129.nxml--atom_1
Caption: also confirmed by X-ray crystallography [21] (cf. Figure 9 and Table 10, Table 11, **Table 12**)  Bond angles (o) for compound 10C15C8C9C2C6C4C7N1N2C10C14C12C16C21C18C20C22
Genes (9): C6 PLAC8 C7 C3 SUPT20H TBL1XR1 PSMD1 C5 C9

Column: molecules-16-06129.nxml--atom_2
Caption: also confirmed by X-ray crystallography [21] (cf. Figure 9 and Table 10, Table 11, **Table 12**)  Bond angles (o) for compound 10C15C8C9C2C6C4C7N1N2C10C14C12C16C21C18C20C22
Genes (9): BBS9 C9 TBL1XR1 PLAC8 C12orf57 C2 C7 C6 C4A

Column: molecules-16-06129.nxml--atom_5
Caption: also confirmed by X-ray crystallography [21] (cf. Figure 9 and Table 10, Table 11, **Table 12**)  Bond angles (o) for compound 10C15C8C9C2C6C4C7N1N2C10C14C12C16C21C18C20C22
Genes (6): C6 C3 C9 C5 C7 SUPT20H

Column: molecules-16-06129.nxml--atom
Caption: also confirmed by X-ray crystallography [21] (cf. Figure 9 and Table 10, Table 11, **Table 12**)  Bond angles (o) for compound 10C15C8C9C2C6C4C7N1N2C10C14C12C16C21C18C20C22
Genes (8): TBL1XR1 C12orf57 BBS9 C3 C5 C9 PSMD1 PLAC8

Column: molecules-16-06129.nxml--atom_4
Caption: also confirmed by X-ray crystallography [21] (cf. Figure 9 and Table 10, Table 11, **Table 12**)  Bond angles (o) for compound 10C15C8C9C2C6C4C7N1N2C10C14C12C16C21C18C20C22
Genes (5): C2 C9 C5 C3 C7

Column: molecules-16-06129.nxml--atom_angle
Caption: also confirmed by X-ray crystallography [21] (cf. Figure 9 and Table 10, Table 11, **Table 12**)  Bond angles (o) for compound 10C15C8C9C2C6C4C7N1N2C10C14C12C16C21C18C20C22
Genes (5): C4A C7 C2 C6 C12orf57
